Paper: PMC4065024
Source: Rummagene, which extracts columns of genes from supplementary tables. Genes are given as human symbols even where the study used another organism, and not in the table's order.

Column: supp_awu120_brain-2013-02100-File015.xls-GC_SHSY-5Y_TOTAL-UNIPROT_PROTEIN_NAME; supp_awu120_brain-2013-02100-File015.xls-GC_Fraction_Comparisons-GC_TOTAL
Caption: Supplementary Data
Genes (68): U2AF2, HNRNPA2B1, EEF1B2, EEF1D, SERBP1, ATP5F1B, TUBA1B, TPM1, SRSF2, SRP14, EEF1A1, TPM3, HNRNPUL1, HNRNPH2, EIF4H, EWSR1, TPM4, ACTB, HNRNPH1, HNRNPA1, SRSF1, SSB, XRCC5, ACTC1, XRCC6, RPL26, SRSF6, TRMT112, HNRNPF, GLUD1, PABPC1, MSN, RPLP2, DNAJC9, EEF1G, RPL22, MYH9, ALYREF, NUDT21, YBX3, PPIB, TAF15, TUBB, PURB, YBX1, NUCLEOLIN, EZR, FUS, RBM3, NACA, HSPA1L, SRP9, SYNCRIP, HSPA8, RPS12, PA2G4, CPSF6, NPM1, HNRNPH3, MYL6, TPM2, HNRNPU, GRSF1, APEX1, CALD1, SUB1, HSPA5, SRSF5

Column: supp_awu120_brain-2013-02100-File015.xls-GC_SHSY-5Y_NUCLEAR-UNIPROT_PROTEIN_NAME; supp_awu120_brain-2013-02100-File015.xls-GC_Fraction_Comparisons-GC_NUCLEAR
Caption: Supplementary Data
Genes (31): ILF2, HNRNPR, ILF3, HNRNPC, HNRNPA2B1, CIRBP, HNRNPH2, HNRNPF, U2AF2, EWSR1, RBM3, HNRNPA1, NUCLEOLIN, HNRNPA0, HNRNPA3, HNRNPU, SRSF9, HNRNPD, HNRNPDL, SRSF1, HNRNPH3, HMGA1, FUS, HNRNPAB, SFPQ, HNRNPH1, SRP9, GRSF1, SUB1, SYNCRIP, SRSF2

Column: supp_awu120_brain-2013-02100-File015.xls-GC_CEREBELLUM-UNIPROT_PROTEIN_NAME; supp_awu120_brain-2013-02100-File015.xls-GC_Fraction_Comparisons-GC_CEREBELLUM
Caption: Supplementary Data
Genes (42): SRSF3, YWHAH, ILF2, HNRNPR, ILF3, HDGFL3, SRSF2, SRP14, APEX1, KCTD12, EEF1D, NUCLEOLIN, EEF1G, FUS, SUB1, PURB, PSIP1, CALM1, MSN, XRCC6, SYNCRIP, SRSF1, HNRNPH1, HNRNPC, SLC1A3, YWHAE, SRPK2, EEF1B2, SYT1, YWHAG, PURA, MARCKS, SRSF6, EEF1A2, RBMX, HDGF, SRSF7, HMGB1, EWSR1, NARS1, SSB, EPB41L3

Column: supp_awu120_brain-2013-02100-File015.xls-AU_SHSY-5Y_TOTAL-UNIPROT_PROTEIN_NAME
Caption: Supplementary Data
Genes (48): CS, PABPN1, FUS, PABPC4, SF1, PABPC1, SUB1, YBX1, GAPDH, LRPPRC, XRN2, RBMS1, ACTA1, FUBP3, RBM3, EIF4H, TIAL1, KHSRP, SSBP1, FUBP1, TPM3, HNRNPDL, SYNCRIP, STRAP, SND1, HNRNPA3, HNRNPR, CALD1, RBMX, ACLY, C1QBP, C11orf68, TPM4, HNRNPA2B1, CRYZ, MYL6, HNRNPA1, HNRNPD, NUCLEOLIN, HNRNPAB, MYH9, SYNE1, ALDOA, DAZAP1, GLUD1, ME2, CSDE1, CORO1C

Column: supp_awu120_brain-2013-02100-File015.xls-AU_SHSY-5Y_NUCLEAR-UNIPROT_PROTEIN_NAME
Caption: Supplementary Data
Genes (28): HNRNPU, HNRNPA2B1, SRP9, SFPQ, SF1, HNRNPDL, KHSRP, GAPDH, CIRBP, PABPC1, RBM3, HNRNPA1, ELAVL1, HNRNPD, HNRNPAB, NUCLEOLIN, NONO, SYNCRIP, DAZAP1, PABPN1, RBMX, HNRNPA3, FUS, ILF2, HNRNPA0, FUBP1, HNRNPR, EWSR1

Column: supp_awu120_brain-2013-02100-File015.xls-AU_CEREBELLUM-UNIPROT_PROTEIN_NAME
Caption: Supplementary Data
Genes (24): EWSR1, HNRNPAB, ILF3, ILF2, ME2, GLUD1, NUCLEOLIN, HNRNPDL, PABPN1, CS, RBMX, CRYZ, GAPDH, SSBP1, SYNCRIP, FUS, KHSRP, HNRNPD, SUB1, DAZAP1, ALDOA, SFPQ, HNRNPR, FUBP1

Column: supp_awu120_brain-2013-02100-File015.xls-AU_vs_GC_ALL_UNIQUE-AU_ALL_UNIQUE
Caption: Supplementary Data
Genes (58): ME2, C11orf68, MYL6, SND1, NUCLEOLIN, HNRNPA2B1, PABPN1, CORO1C, XRN2, FUBP1, CIRBP, HNRNPU, ACLY, ALDOA, SYNCRIP, KHSRP, RBM3, HNRNPA3, GLUD1, LRPPRC, ILF2, HNRNPA1, SRP9, EIF4H, YBX1, CALD1, CS, GAPDH, FUBP3, FUS, NONO, HNRNPD, EWSR1, SF1, RBMS1, PABPC4, MYH9, DAZAP1, HNRNPAB, ACTA1, SYNE1, CSDE1, ELAVL1, TPM4, STRAP, SUB1, HNRNPDL, TIAL1, HNRNPA0, SFPQ, RBMX, HNRNPR, ILF3, CRYZ, PABPC1, SSBP1, C1QBP, TPM3

Column: supp_awu120_brain-2013-02100-File015.xls-AU_vs_GC_ALL_UNIQUE-GC_ALL_UNIQUE
Caption: Supplementary Data
Genes (101): CIRBP, SERBP1, EPB41L3, YWHAE, HNRNPD, HNRNPAB, HSPA1L, SRSF3, RPL22, NARS1, PA2G4, YWHAH, YBX3, HNRNPUL1, EIF4H, ATP5F1B, HNRNPA3, NUDT21, ILF3, ALYREF, RPLP2, KCTD12, HNRNPDL, NACA, SYT1, HNRNPH3, HNRNPC, GLUD1, HDGFL3, HNRNPA0, HDGF, PPIB, MYH9, PSIP1, TPM2, PURB, SRSF6, XRCC5, DNAJC9, MYL6, HNRNPH2, MARCKS, SRSF9, RPL26, HMGA1, TPM3, NPM1, MSN, EZR, SRSF5, XRCC6, SYNCRIP, TAF15, APEX1, TPM4, TUBA1B, U2AF2, TPM1, SRP9, GRSF1, HNRNPF, SRP14, SLC1A3, RPS12, HNRNPA1, HNRNPH1, EEF1B2, PABPC1, TRMT112, HNRNPA2B1, HNRNPU, EEF1A1, SRPK2, SUB1, TUBB, SRSF1, EWSR1, EEF1G, FUS, PURA, EEF1A2, ACTB, SFPQ, NUCLEOLIN, CALM1, ILF2, SRSF2, RBMX, HMGB1, RBM3, HNRNPR, SRSF7, CPSF6, HSPA5, YBX1, EEF1D, YWHAG, SSB, CALD1, HSPA8, ACTC1

Column: supp_awu120_brain-2013-02100-File015.xls-AU_vs_GC_ALL_UNIQUE-SHARED
Caption: Supplementary Data
Genes (30): HNRNPA2B1, YBX1, MYL6, NUCLEOLIN, EIF4H, HNRNPA0, HNRNPDL, RBMX, TPM3, FUS, CALD1, PABPC1, HNRNPAB, ILF3, HNRNPR, CIRBP, HNRNPU, MYH9, SYNCRIP, GLUD1, EWSR1, RBM3, SRP9, ILF2, TPM4, HNRNPA1, HNRNPD, SFPQ, HNRNPA3, SUB1

Column: supp_awu120_brain-2013-02100-File015.xls-AU_vs_GC_ALL_UNIQUE-AU_ONLY
Caption: Supplementary Data
Genes (28): PABPN1, SF1, SYNE1, CSDE1, PABPC4, CORO1C, ALDOA, XRN2, C11orf68, STRAP, C1QBP, SSBP1, ELAVL1, KHSRP, DAZAP1, GAPDH, FUBP1, LRPPRC, NONO, ME2, RBMS1, ACTA1, CRYZ, TIAL1, CS, SND1, FUBP3, ACLY

Column: supp_awu120_brain-2013-02100-File015.xls-AU_vs_GC_ALL_UNIQUE-GC_ONLY
Caption: Supplementary Data
Genes (71): EEF1B2, RPL26, YBX3, ACTC1, SRSF9, U2AF2, YWHAG, PPIB, ALYREF, SYT1, EZR, TUBB, SRSF3, SRSF7, MARCKS, RPLP2, APEX1, TPM1, HNRNPH3, RPL22, PURA, HNRNPH1, PA2G4, TAF15, HSPA8, NARS1, HNRNPF, GRSF1, SRSF2, SRSF5, HMGA1, TUBA1B, HDGFL3, EEF1D, HMGB1, ACTB, CALM1, TRMT112, CPSF6, XRCC5, EEF1A2, SRP14, ATP5F1B, RPS12, DNAJC9, YWHAE, PURB, SRSF1, SRSF6, TPM2, HNRNPH2, SLC1A3, NUDT21, NACA, SERBP1, PSIP1, XRCC6, HSPA5, HNRNPC, NPM1, MSN, YWHAH, HNRNPUL1, SRPK2, HDGF, EEF1A1, EPB41L3, EEF1G, KCTD12, SSB, HSPA1L
